Paper: PMC12662221
Source: Rummagene, which extracts columns of genes from supplementary tables. Genes are given as human symbols even where the study used another organism, and not in the table's order.

Column: sciadv.ady1693_sm.pdf-10-POU5F1
Genes (5): ESRRB, KLF5, POU5F1, SOX2, ZFP42
